Paper: PMC10839566
Gene lists read by software from the paper's tables and supplementary files (Rummagene). Names were converted to human gene symbols, whatever the organism studied; row order is not kept.

Column: main.nxml-Table_4-Unnamed_1
Genes (7): ACKR2, UBA7, USE1, DIO2, DIO3, MAB21L3, CENPX
